Paper: PMC11632397
Source: Rummagene, which extracts columns of genes from supplementary tables. Genes are given as human symbols even where the study used another organism, and not in the table's order.

Column: CAM4-13-e70274-s001.docx-1-Target_gene
Genes (6): CEACAM6 GALNT6 MMP7 MUCL1 PITX2 SPNS2
